Paper: PMC11014680
Source: Rummagene, which extracts columns of genes from supplementary tables. Genes are given as human symbols even where the study used another organism, and not in the table's order.

Column: hcad249.nxml-Table_2-Gene
Genes (20): DDX3X, DNM1L, DNMT3A, EIF5A, ETFB, HK1, HNRNPK, KCNMA1, LRP2, MFN2, OTX2, PDHA1, POLG, PRKCE, PTPN11, RAB11B, RAB5C, RALA, SACS, VCP
